Paper: PMC13687714
Source: Rummagene, which extracts columns of genes from supplementary tables. Genes are given as human symbols even where the study used another organism, and not in the table's order.

Column: v1.xml-Table_1-Exposure; v1.xml-Table_2-Exposure; v1.xml-Table_3-Exposure
Genes (11): FGF16 FGFR3 FGF5 FGFR1 FGF2 FGF7 FGF23 FGFR2 FGF19 FGF10 FGF1

Column: TID-24-190-s001.pdf-0-Exposure_factor
Genes (9): FGF1 FGF10 FGF2 FGF23 FGF16 FGF19 FGF5 FGF7 FGF21

Column: TID-24-190-s001.pdf-2-Exposure
Genes (11): FGF21 FGF5 FGF19 FGFR2 FGF10 FGF23 FGFR1 FGF2 FGF16 FGF7 FGF1
